Paper: PMC6533143
Source: Rummagene, which extracts columns of genes from supplementary tables. Genes are given as human symbols even where the study used another organism, and not in the table's order.

Column: NIHMS1519070-supplement-Sup_Table_8.xlsx-Screening_results-Unnamed_2
Caption: factors, including the 21 WNV-capsid interacting proteins shared between WNV and DENV or ZIKV (**Supplementary Table 8**)
Genes (43): CYP51A1, ZC3HAV1, RSL1D1, HP1BP3, HDLBP, VCP, FAM8A1, PYM1, POLRMT, POP1, PIP4K2A, PDIA6, UBQLN2, NAP1L4, CMSS1, PRPF38B, PDIA3, YTHDF1, CSNK2A1, ZRANB2, USP15, SART1, STUB1, UBQLN1, YBX3, CSNK2B, RMDN3, HDGFL2, SARS2, GADD45GIP1, AHCYL2, XRN2, TCOF1, UBAP2L, CAD, YTHDC2, FARS2, H1-3, IGF2BP2, GPATCH8, CCDC86, DNAJC9, STXBP3

Column: NIHMS1519070-supplement-Sup_Table_8.xlsx-All_selected_for_RNAi-Unnamed_2
Caption: factors, including the 21 WNV-capsid interacting proteins shared between WNV and DENV or ZIKV (**Supplementary Table 8**)
Genes (60): HDGFL2, PYM1, TRMT1L, RMDN3, POLRMT, SARS2, NAP1L4, CAD, FAM8A1, CYP51A1, YTHDF1, CSNK2A1, RSL1D1, GTPBP1, YBX3, UGGT1, CSNK2B, USP15, ZC3HAV1, ZRANB2, U2SURP, ERP44, UBQLN1, MRM3, TM9SF3, AHCYL2, TCOF1, LIN28B, SSB, VCP, USP47, SNRNP200, UBAP2L, GADD45GIP1, SEC22B, GPATCH8, HP1BP3, STXBP3, HEXIM1, YTHDC2, DNAJC9, ATP6AP2, UBQLN2, HSPA4, SART1, CCDC86, CMSS1, HSPA4L, H1-3, HDLBP, ZNF787, LONP1, STUB1, IGF2BP2, FARS2, PIP4K2A, HNRNPUL2, PRPF38B, AHCYL1, ATRX

Column: NIHMS1519070-supplement-Sup_Table_9.xlsx-siRNAs-Supplementary_Table_9_siRNAs_used_in_this_study
Caption: list of siRNAs used in this study can be found in Supplementary Tables 8, **9**
Genes (123): USP15, STUB1, PIP4K2A, WDR26, DDX50, TMX3, DDX55, LIN28B, IGF2BP2, NOP16, GYS1, DDX28, KRR1, BAG2, LARP1, SRSF5, CTCF, PYM1, ZNF787, AP3D1, RSL1D1, MRPL58, YTHDF1, CCDC86, TRMT1L, FCHO2, ANXA2, DDX18, CYP51A1, STXBP3, SETD2, GADD45GIP1, FAM8A1, GNL3, UBQLN1, TCOF1, PDIA3, ZRANB2, PRPF38B, YTHDC2, UBR5, DKC1, SNRPA, U2SURP, CSNK2A1, PPM1G, PDIA6, CMSS1, ATP6AP2, UGGT1, UTP18, MTX1, UPF1, XRN2, HNRNPUL2, UBAP2L, HDGFL2, HEXIM1, SRSF11, ERP44, ABCB10, CSNK2B, POLRMT, MSH2, KIF2A, ATRX, USP47, NOA1, SYVN1, RMDN3, KRI1, RRP1B, GPATCH8, SRPK1, CAD, VCP, AHCYL2, DHX57, POP1, PAF1, DDX54, DNAJC9, CDC5L, HP1BP3, ZC3H8, UBQLN2, HSPA4, RDH11, FARS2, SNRNP200, OS9, IWS1, ZFR, DDX10, NAP1L4, UBAP2, XRCC6, SEC22B, HSPA4L, MAGOH, HUWE1, HDLBP, YPEL5, TM9SF3, LONP1, TFB1M, PURA, SARS2, YBX3, ZC3HAV1, MRM3, AHCYL1, PTCD3, NSUN2, GTPBP1, STX4, STRBP, LARP7, WDR75, EIF3C, H1-3, SART1, TSR1

Column: NIHMS1519070-supplement-Sup_Table_10.xlsx-Sheet1-Supplementary_Table_10_qPCR_primers_used_in_this_study
Caption: experimental conditions. A complete list of primers used for quantitative RT-PCR is provided in **Supplementary Table 10**
Genes (8): PYM1, UPF1, SRSF2, CARS1, ASNS, MAGOH, GABARAPL1, LDHA

Column: NIHMS1519070-supplement-Sup_Table_4.xlsx-Overlap_with_proteomics_studies-Supplementary_Table_4_Overlap_of_WNV_interactome_with_previous_flavivirus_AP-MS_and_genetic_screens
Caption: previous flavivirus AP-MS studies, and 31 (~12%) affected flavivirus infection in previous genetic screens (**Supplementary Table 4**)
Genes (54): DKC1, ALDH2, PPP6R1, MTX1, GCAT, NOP16, SRSF5, DDX54, TFB1M, LARP7, KRR1, DDX18, DHX57, ATRX, HMOX2, KRI1, PURA, MRM3, SOAT1, YBX3, DDX55, PTCD3, DHX36, H1-10, PYM1, HUWE1, PAF1, GYS1, XRN2, SELENOF, BAG2, SNRPA, DDX10, TMX3, POP1, NSUN2, CDC5L, DDX50, KIF2A, LARP1, ATP6AP2, CSNK2B, UBR5, XRCC6, MRPL58, CTCF, SETD2, RRP1B, ZFR, SRPK1, CLGN, GNL3, PPP6R3, TSR1

Column: NIHMS1519070-supplement-Sup_Table_4.xlsx-Overlap_with_genetic_studies-Supplementary_Table_4_Overlap_of_WNV_interactome_with_previous_flavivirus_AP-MS_and_genetic_screens
Caption: previous flavivirus AP-MS studies, and 31 (~12%) affected flavivirus infection in previous genetic screens (**Supplementary Table 4**)
Genes (20): SYVN1, LARP7, RAB5C, EMC1, ATP6AP2, PPM1G, HUWE1, TRMT1L, RAB1B, UBR5, RAB3D, MRPL58, WDR26, DDX28, ETFA, MSH2, ERP44, NSF, FCHO2, AP3M2

Column: NIHMS1519070-supplement-Sup_Table_5.xlsx-Flavivirus_capsid_overlap-Unnamed_1
Caption: overlap between all three viruses was shared between capsid-interacting host proteins (p<0.01, Fig. 3a,b; **Supplementary Table 5**)
Genes (69): XRCC6, TRMT1L, GADD45GIP1, UBAP2L, HP1BP3, CCDC86, HNRNPUL2, DKC1, NOP16, DDX10, CDC5L, DDX18, TSR1, CMSS1, HUWE1, RSL1D1, TFB1M, YTHDF1, KRR1, GNL3, GTPBP1, FARS2, SART1, DHX57, H1-10, SNRPC, MRM3, XRN2, DDX28, DHX36, PRPF38B, STRBP, POP1, YBX3, SARS2, PURA, ZNF787, SNRPA, ZFR, NAP1L4, KIF2A, UTP18, HDLBP, H1-3, MRPL58, DDX50, DNAJC9, KRI1, YTHDC2, RRP1B, H1-0, SRSF11, SSB, NOA1, ZC3HAV1, IGF2BP2, DDX54, PTCD3, LARP7, SRPK1, SRSF5, FAU, LARP1, ZC3H8, UBAP2, CTCF, NSUN2, LIN28B, DDX55
